Source: Rummagene, which extracts columns of genes from supplementary tables. Genes are given as human symbols even where the study used another organism, and not in the table's order.

Genes (21): VEGFA PTEN BCL2 GATA4 BDKRB2 FGF4 BAX HOXC13 GATA6 TGFB1 SMN1 GAPDH SUZ12 ZSCAN10 NANOG IL2 GLI1 FOS HESX1 MUC4 SNAI1
Column: 1472-6750-9-59.nxml--Promoter
Caption: We developed a simplified, basic ChIP protocol (diagram in Fig. **1**)  Primer sets used in PCR/rtPCR reactionsNANOGc-MYCBCL-XP21SUZ12MUC4FOSHOXC13GLI1BCL2E-CADHERIN (CDH1)OCT3/4FGF4LEFTYVEGFSNAILPTENSMACOL2AGATA4GATA6BAXTGFBB2RIL2ZFP206GAPDHHESX1mouse Lama1*

Paper: PMC2709612
